Paper: PMC7242320
Source: Rummagene, which extracts columns of genes from supplementary tables. Genes are given as human symbols even where the study used another organism, and not in the table's order.

Column: 41467_2020_16319_MOESM4_ESM.xlsx-Figure_5-Unnamed_2
Genes (9): IL10 IL13 IL17A IL17F IL22 IL4 IL5 IL6 IL9
